Paper: PMC8487553
Source: Rummagene, which extracts columns of genes from supplementary tables. Genes are given as human symbols even where the study used another organism, and not in the table's order.

Column: 12864_2021_8016_MOESM11_ESM.xlsx-CHD-specific_clinvar_OposumOver-GeneSymbol; 12864_2021_8016_MOESM11_ESM.xlsx-CHD-specific_clinvar_OposumOver-HGNC_ID; 12864_2021_8016_MOESM11_ESM.xlsx-Unique_gene_list-GeneSymbol
Caption: ClinVar phenotype entries related to various forms of congenital heart diseases (Fig. 5, Table S**7**)  Additional file 11: Table S7. List of SAN overexpressed genes associated with ClinVar phenotype
Genes (24): PKD1L2 LGALS2 ADRB1 OBSL1 SCN4B MYRF ZFPM2 FLNC JPH2 MYOZ2 KCND3 DES VCL ARHGAP22 DPP6 HCN4 ARVCF SCN10A NKX2-5 TNNC1 TBX1 TGFB2 NPPA MYH11
